Paper: PMC9012823
Gene lists read by software from the paper's tables and supplementary files (Rummagene). Names were converted to human gene symbols, whatever the organism studied; row order is not kept.

Column: 41420_2022_932_MOESM4_ESM.docx-0-Symbol
Caption: 570 upregulated increased. We chose the top upregulated 50 genes for interaction analysis (Table **S1**)  Table S1
Genes (46): KIF11, MMP11, ENTPD6, RMI2, INF2, MASTL, PAFAH1B3, CDKN2B, CST2, BUB1B, CSTPP1, LAMC2, FGD6, CDCA2, NUSAP1, CTSV, LAMB3, BUB1, CHEK1, QTGAL, NCAPG, MEST, ORC1, AGRN, CENPM, PEX6, PAQR5, ERMN, E2F2, MAL2, CKAP2L, CEP55, CCNB2, DTX2, ADAM8, GJB3, TOP2A, CAPG, OSBPL3, CDCA8, CDK16, TIMM10, CCNB1, SIGLEC10, KDM5C, ASF1B
